Paper: PMC8749175
Gene lists read by software from the paper's tables and supplementary files (Rummagene). Names were converted to human gene symbols, whatever the organism studied; row order is not kept.

Column: PHY2-10-e15164.nxml--Gene
Caption: Synthesis System (Thermo Fisher Scientific). Full‐length cDNAs of AQPs were isolated from the kidney (AQP**1**)  List of primers used for polymerase chain reaction amplificationAQP1ReverseAQP2AQP3AQP4AQP5AQP7AQP8AQP9AQP10
Genes (9): AQP1, AQP10, AQP2, AQP3, AQP4, AQP5, AQP7, AQP8, AQP9
